Source: Rummagene, which extracts columns of genes from supplementary tables. Genes are given as human symbols even where the study used another organism, and not in the table's order.

Genes (10): IL13, IL17A, IL5, IL6, IL18, IL15, IL4, CD274, IL11, IL1B
Column: falgy-05-1427762.nxml-Table_1-Cytokines

Paper: PMC11163110
